Paper: PMC12163015
Source: Rummagene, which extracts columns of genes from supplementary tables. Genes are given as human symbols even where the study used another organism, and not in the table's order.

Column: Table2.xlsx-Supplementary_Table_2-The_results_of_the_three_analyses_and_their_pairwise_intersections
Genes (744): AOAH, PDGFD, IL13RA1, G6PD, OLIG1, IMPA2, SAMSN1, PADI4, CD83, ASPH, PPIF, TMEM63A, TMEM170B, SLC12A6, SIGLEC7, FAM174A, KIR2DL2, MARCKS, THBS1, MSANTD3, SLC24A4, LGALSL, CTSS, PELI1, PHC2, KCTD12, FLOT1, LRRK1, LPCAT2, SKAP2, CD1D, ARHGAP24, PF4, FNIP1, IL17RA, TGFBI, IRAK3, AMPD2, SH2D1B, SLC25A37, TLR8, GBGT1, JMJD6, PTPRE, LGALS12, EGR3, LILRA1, NRGN, PANX2, SORT1, S100A9, CLEC4A, PRRG4, ZNF544, LY96, CTNNA1, KIR2DL3, NPL, WLS, POLD3, MS4A4A, MCOLN3, CXCR2, CYP27A1, MAPK6, CD14, SBK1, MCTP2, ALPL, FCGR3B, HAVCR2, CLEC5A, RPL36A, USPL1, TUBB1, CPQ, RASGRP4, CDA, KCNE3, LAMTOR3, LRG1, ANPEP, AGFG1, PMAIP1, CYRIA, TBL1X, ALOX5AP, STEAP4, PTAFR, SYK, TRIB1, FCGR1A, KCNJ15, SMIM3, RIT1, TAMM41, HCAR3, PLOD1, HK3, CEBPA, CAMP, MAP3K7CL, CLEC1A, ARL5B, RAB32, MAP3K2, THEMIS2, NLRC4, P2RX1, PRKAR2B, F11R, H1-2, SLFNL1, C9orf72, DCUN1D3, FCER1G, DSC2, MME, GASK1B, LY9, CRISP3, CEACAM8, SLC16A5, NFKBID, IL1R2, SLPI, PPP1R15A, NFKBIA, SIRPB2, MTMR11, RAB24, CSRNP1, LILRA2, MPEG1, ITGAM, REPS2, RNF130, GAS7, CPA3, TLR4, MS4A6A, ZNF785, IL1B, VENTX, CD177, GAB1, RAB27B, BMP2K, PELI2, CHMP1B, HRH4, CD93, GFOD1, SIGLEC5, PRKCD, ZNF385A, REL, LIF, FGL2, SIGLEC1, TET2, YTHDC1, GPR84, CCR1, CYP1B1, FCGRT, CRISPLD2, FFAR2, RNF217, NR4A3, BTBD19, ESAM, FPR1, G0S2, NSMAF, GAL3ST4, ZNF697, PLAU, RRAGC, CLEC7A, LCN2, CYTH4, LTF, GK3, ADGRG3, PPCDC, TSPAN33, MANSC1, GPR160, GADD45B, PTPN12, KIAA0513, LRP1, ADAMTSL4, TMEM176A, SNX18, KIR2DS2, ZNF185, S1PR3, CAVIN2, SLC6A6, NFKBIZ, VNN2, HCK, ETS2, ADGRG1, PFKM, DNAJC16, OSGEPL1, UBXN2B, BCKDK, CCDC15, CXCL6, S100P, GLUL, TLE3, CYP4F3, TNNI2, TMCC3, MAFB, SULT1B1, MS4A7, LILRA3, MEIS1, ZFP36, KYNU, VAMP3, TYROBP, SEC14L1, DOK3, FOSB, TALDO1, CD86, SERPINB2, LILRA5, LILRA6, CSF1R, SIPA1L2, WSB1, AGTRAP, ABLIM3, IL1RAP, FCHO2, ALDH2, S100A8, GRN, P2RY2, ARG1, TRPS1, RASGEF1B, RLF, DEXI, CSF3R, SERPING1, ATF3, FGR, NFAM1, EIF1AY, STAB1, CCL4, QPCT, PRAM1, TRIM58, TNF, CCRL2, AGO2, TLR5, FCN1, TMEM205, DYSF, SHKBP1, ZCCHC2, GAB2, CSF2RB, ZDHHC18, CEBPB, EGR1, TLR2, LAMP2, BACH1, BLTP3B, IFNG, CR1, CD300C, STK40, LOXL3, GUCY1B1, IRAG1, ENC1, JUNB, TPPP3, SOCS3, FES, CATSPER1, TREML2, UTY, FGFBP2, VSIG4, SAT1, STX3, KLF4, SERTAD3, ARHGAP26, DNMBP, ATP6V0D1, NTNG2, PFKFB4, FLVCR2, KCNJ2, ENKUR, SECTM1, SLC11A1, ZBTB34, MTRFR, MMP8, ADGRE2, NFE2, SLC43A2, SFN, SLCO4C1, ABHD5, KIR2DS5, SKIL, TREML4, TM6SF1, PLIN2, LAT2, SLC31A2, VEPH1, TIMP2, YBX3, EFHD2, PLXNB2, SPI1, NVL, ABHD2, TSPAN16, RAB1A, ATP6V1B2, ITGA2B, ABCA13, NIN, LILRB3, DGAT2, NME8, ACSL1, EREG, BEND2, ADORA3, RAPGEFL1, KLHL27, P2RY12, MMP9, LILRB1, PTGS2, HAL, TMEM225B, BCAT1, ENTPD1, RIN2, IL18, TOMM40L, PI3, PHACTR1, QKI, HBEGF, MNDA, RGS2, RASSF4, C5orf58, KIR3DL3, UBE2W, MMP25, ZEB2, GK, PICALM, PLAUR, NCF2, RALB, KDM7A, SH3BGRL2, TBC1D8, SCML1, TFG, PLSCR1, GRINA, NOD2, CLEC12A, NR4A2, LGALS2, FGD4, CHMP4B, METTL6, TKT, UBE2T, CREM, CXCL2, CD300LB, RNF144B, TBXAS1, EGF, DOCK4, ADGRE1, LRRK2, PLEKHG4, LMTK2, MXD1, F13A1, HIPK1, VEGFA, OSCAR, CHI3L1, BEST1, SDE2, KIR2DL1, B3GNT5, CXCL3, FAM220A, PLPPR2, MYOF, NCF1, RILPL2, KIF13A, RBP7, MPZ, STYK1, CD163, LYN, CD33, CYBRD1, HPSE, NECAB2, MEX3C, PYGL, GNAZ, ASGR2, ARF5, P2RY13, SLC46A2, AOC3, KLRG1, JDP2, BTNL8, DOCK5, MCEMP1, TNFAIP6, FOS, GAS2L1, PNRC1, MTF1, GNB4, NCF4, APLP2, ACER3, IGSF6, OAZ2, OSM, BNIP3L, HMOX1, SYTL3, SRSF12, FOSL2, BLVRB, CLEC4E, CTTN, EIF4G3, SLC15A4, ITGAX, TMTC1, LILRB2, PILRA, CD300A, RNASE2, VPS33A, MBOAT7, DEFA4, AREG, PLEK, GZF1, FCGR2C, VDR, ELOVL4, VCAN, ANXA3, H2BC21, WDFY3, ANKRD50, CACNA2D3, CYBB, SERPINB8, NLRP12, RNASE3, FPR2, TUBB6, CST3, TP53INP2, ATP8B4, GPR27, HIVEP1, SPTLC2, AIF1, PTX3, JMJD1C, DENND3, RXRA, ADIPOR1, CCDC107, CXCL16, ACTN1, CMTM5, USP32, SIRPA, MAP3K8, CFP, PADI2, TLN1, KDM1B, SLC15A3, KRT23, RNF175, PECAM1, ITGA1, TULP2, ZNF827, USB1, ABCA1, OLFM4, PAK1, DUSP6, CARD16, TAGAP, PPP4R1, CTDSPL, ZNF467, ACP3, FAM53C, FXYD6, MS4A14, PIM3, CEBPD, DDX3Y, RAB31, CWC25, PLEKHG2, CPVL, BST1, CCL20, ADAM12, IL15, ZNF438, SERPINA1, NETO2, IGFBP7, CMTM2, BCL10, MBOAT2, CLU, MPP1, EPB41L3, TMEM176B, ADAM9, ZYX, CXCL8, KIR2DS3, KIR2DL5A, BMP6, ADGRE3, CSTA, THBD, FOLR3, ORM1, RTF2, RCOR1, ADM, CPD, MSRB1, GPCPD1, TPST1, PATL1, OGFRL1, CLEC12B, TNFRSF10A, KIR2DL4, SLC22A15, SULF2, LST1, ARRB2, IER3, VNN1, CHST15, CCNL1, ITPRIP, CSF2RA, GGTA1, JUN, GUCY1A1, DMXL2, SLC7A5, POLB, PDZK1IP1, GCA, GADD45A, ALDH1A1, CXCL5, PSAP, TREML1, TCN1, TNFRSF10C, MAFF, MCTP1, DUSP5, NFIL3, ARHGEF5, CXCL1, NAMPT, HORMAD1, RPH3A, LRMDA, ASAH1, TMEM88, TFEC, MB21D2, GNA15, MEGF9, NUMB, FCER1A, ARRDC4, LYL1, ARHGEF40, TCN2, TREM1, FBP1, RTN1, USP13, ITGB3, AQP9, MPZL1, RAB20, BRI3, HSPA6, EIF1, TNFAIP2, TNFSF13, TTC7B, CEACAM3, CDKN1A, PF4V1, IL1RN, GNG11, LYZ, H2BC12, PLA2G7, CCND2, COXFA4L3, KIR3DL1, FCAR, PLXDC2, RNASE4, CYSTM1, TSEN34, RELT, ITPRID2, FAXDC2, BCL6, LRRC25, ANKRD46, SLC8A1, S100A12, LMO2, ELL2, NBN, VWF, CDK19, ZNF703, SLC7A7, TRIM25, ZFAND5, HNMT, TTYH3, OLR1, ICAM1, PLBD1, ADAP2, SIRPB1, KLRC3, MGAM, TMEM52B, ELOVL7, NAPG, LIN7A, FTH1, EMILIN2, ALOX5, IFNGR1, TANK, STX11, CD300LF, ATG16L2, SPIDR, ZMYND15, CD36, PROK2, VPS37C, DDIT3, ZNF786, CXCR1, LPAR1, FMO5, SNN, CLMN, BCL2A1, CYP4F2, LACTB, RELL1, SLC22A4, CREB5, SGMS2, CPPED1, C5AR1, RBM47, KDM6B, SLC38A11, GJB6, TENT5A, KIF1B, NLRP3, CD55, SMAD1, CENPU, CDADC1, DUSP1, METRNL, FCGR2A, CLEC4D, RNF24, CFD, AKAP19, PTGS1, VSTM1, GLT1D1, PLK2, ZFYVE16, TRPM6, PDE4B

Column: Table2.xlsx-Supplementary_Table_2-Unnamed_1
Genes (40): BST1, RPS4Y1, S100A12, LYZ, PLBD1, TLR2, CCL20, S100P, CXCL2, AQP9, ACSL1, IRAK3, VCAN, CSTA, ITLN1, S100A9, FCER1G, THBD, LILRB2, CCL4, FOS, MAFB, KDM5D, FCN1, IL1B, CD83, NFIL3, MGAM, IL1R2, QPCT, PTX3, C5AR1, TP53INP2, ALDH2, CLEC4D, IER3, TREM1, CSF3R, NLRP3, NR4A2

Column: Table2.xlsx-Supplementary_Table_2-Unnamed_2
Genes (15): CCND1, AKT1, TP53, MYC, EGFR, FOS, JUN, RELA, STAT1, MAPK1, CASP3, ESR1, HIF1A, AR, EGF

Column: Table2.xlsx-Supplementary_Table_2-Unnamed_3
Genes (37): AQP9, QPCT, CCL4, FOS, TP53INP2, ACSL1, IL1B, ALDH2, VCAN, IER3, LILRB2, CXCL2, BST1, TLR2, MAFB, NFIL3, PTX3, S100P, CSF3R, PLBD1, MGAM, LYZ, NLRP3, TREM1, FCER1G, CLEC4D, FCN1, NR4A2, CD83, CSTA, C5AR1, THBD, IL1R2, IRAK3, CCL20, S100A12, S100A9
